Gene lists read by software from the paper's tables and supplementary files (Rummagene). Names were converted to human gene symbols, whatever the organism studied; row order is not kept.

Genes (20): CCDC102A SHANK1 OLFM2 PRX KCNH4 MGAM PLEKHA4 CPNE5 SYTL3 KCTD13 MPDU1 CASS4 LYL1 ANKS6 ARHGAP27 C5AR2 CCDC88B SH3RF2 KCNAB1 NPTXR
Column: medicina-61-02196.nxml-Table_7-Gene

Paper: PMC12735119
